Paper: PMC8137979
Gene lists read by software from the paper's tables and supplementary files (Rummagene). Names were converted to human gene symbols, whatever the organism studied; row order is not kept.

Column: DataSheet_1.xlsx-Supp_table_1-Unnamed_0
Caption: A full list of LD values for pairs of KIR alleles is given in **Supplementary Table 4**  Pairwise linkage disequilibrium between KIR alleles. Only pairs with r2 > 0.2 and D’ > 0.7 are shown  Click here for additional data file
Genes (14): KIR2DL1, KIR2DL2, KIR2DL3, KIR2DL4, KIR2DL5A, KIR2DL5B, KIR2DS1, KIR2DS2, KIR2DS3, KIR2DS4, KIR2DS5, KIR3DL1, KIR3DL2, KIR3DS1
